Source: Rummagene, which extracts columns of genes from supplementary tables. Genes are given as human symbols even where the study used another organism, and not in the table's order.

Genes (5): GAPDH, LCN2, S100A7, S100A12, RNASE7
Column: v1.xml-Table_3-Gene

Paper: PMC3412402
